Paper: PMC12767219
Gene lists read by software from the paper's tables and supplementary files (Rummagene). Names were converted to human gene symbols, whatever the organism studied; row order is not kept.

Column: fimmu-16-1714502.nxml-Table_1-Unnamed_0; DataSheet1.xlsx-Supplementary_Table_S2-Supplementary_Table_S2_Instrument_Characteristics_AND_Steiger_correct_direction
Genes (17): ST6GALNAC6, MAX, ADH1C, LIFR, NRP1, MMP12, CST1, PIP, TREML2, TSTD1, SEMA4D, ARL3, DPT, LUM, LDLRAP1, TIE1, PLA2R1
